Paper: PMC6606719
Source: Rummagene, which extracts columns of genes from supplementary tables. Genes are given as human symbols even where the study used another organism, and not in the table's order.

Column: fendo-10-00423.nxml--Genetic_defect
Caption: conditions have delayed or absent puberty within the phenotypic spectrum of the condition, see **Table 1**  Genetic syndromes associated with pubertal delayDeletions within the paternally imprinted 15q 11.2-12 regionBBS 1-11 (multiple loci) 20p12, 16q21, 15q22.3-23, 14q32.1CHD7NR0B1HESX1SHHPHF6FGFR1RNF216/OTUD4 PNPLA6
Genes (6): PHF6, CHD7, FGFR1, HESX1, NR0B1, SHH
